Paper: PMC7542527
Source: Rummagene, which extracts columns of genes from supplementary tables. Genes are given as human symbols even where the study used another organism, and not in the table's order.

Column: MI2020-1320278.nxml--Unnamed_0
Genes (7): CHAT, HMGB1, SIL1, TH, IL1B, IL10, IL6
